Paper: PMC8783862
Gene lists read by software from the paper's tables and supplementary files (Rummagene). Names were converted to human gene symbols, whatever the organism studied; row order is not kept.

Column: 421_2021_4851_MOESM1_ESM.xlsx-Supplementary_Table_3-Unnamed_2; 421_2021_4851_MOESM1_ESM.xlsx-Supplementary_Table_3-Unnamed_18; 421_2021_Article_4851.nxml--Gene
Caption: Supplementary file1 (XLSX 52 KB)
Genes (5): DOCK3 ESR1 GLIS3 GRAMD1B TRAIP
